Paper: PMC8805868
Source: Rummagene, which extracts columns of genes from supplementary tables. Genes are given as human symbols even where the study used another organism, and not in the table's order.

Column: KBIE_13_2012406.nxml--Target
Caption: for TDRG1 and KLF5 expression. The sequences of the PCR primers are shown in **Table 1**  Primer sequences used for RT-qPCRTDRG1miR-214-5pmiR-1252-5pmiR-873-5pSOX4PPTC7ZFAND5KLF5DPYSL3JAG1E2F2PPM1AROCK1POU2F2CRY2GAPDHU6
Genes (12): CRY2 DPYSL3 E2F2 GAPDH JAG1 KLF5 POU2F2 PPM1A PPTC7 ROCK1 SOX4 ZFAND5
